Paper: PMC12457635
Source: Rummagene, which extracts columns of genes from supplementary tables. Genes are given as human symbols even where the study used another organism, and not in the table's order.

Column: 41598_2025_20589_MOESM1_ESM.pdf-4-Gene
Genes (10): ASXL1, CEBPA, DNMT3A, FLT3, IDH1, IDH2, JAK2, KIT, NPM1, RUNX1

Column: 41598_2025_20589_MOESM1_ESM.pdf-5-Gene
Genes (30): ABL1, ANKRD26, ASXL1, BCOR, BRAF, CALR, CBL, CEBPA, CSF3R, DDX41, DNMT3A, ETNK1, ETV6, EZH2, FLT3, GATA1, GATA2, IDH1, IDH2, JAK2, KIT, KRAS, MPL, NPM1, NRAS, PHF6, PTPN11, RUNX1, SETBP1, SF3B1

Column: 41598_2025_20589_MOESM1_ESM.pdf-6-SRSF2
Genes (6): STAG2, TET2, TP53, U2AF1, WT1, ZRSR2

Column: 41598_2025_20589_MOESM1_ESM.pdf-8-Gene
Genes (14): ASXL1, BCOR, DNMT3A, ETV6, IDH1, IDH2, JAK2, NPM1, NRAS, RUNX1, SETBP1, SRSF2, TET2, TP53

Column: 41598_2025_20589_MOESM1_ESM.pdf-9-Gene; 41598_2025_20589_MOESM1_ESM.pdf-11-Gen
Genes (16): ASXL1, BCOR, CEBPA, DNMT3A, ETV6, FLT3, IDH1, IDH2, JAK2, NPM1, NRAS, RUNX1, SETBP1, SRSF2, TET2, TP53

Column: 41598_2025_20589_MOESM1_ESM.pdf-14-Gene
Genes (19): ASXL1, BCOR, BRAF, CBL, CEBPA, CSF3R, DNMT3A, FLT3, GATA2, IDH1, IDH2, JAK2, NPM1, RUNX1, SETBP1, SRSF2, TET2, TP53, WT1
